Paper: PMC8509021
Source: Rummagene, which extracts columns of genes from supplementary tables. Genes are given as human symbols even where the study used another organism, and not in the table's order.

Column: ijms-22-10618.nxml--SUMO_Machinery
Caption: normal cardiac function and suggest that SUMO1 prevents heart failure in a toxic environment (**Table 1**)  SUMO machinery and CVDUBC9SUMO1SUMO2SENP2SENP3SENP5
Genes (6): SENP2, SENP3, SENP5, SUMO1, SUMO2, UBE2I

Column: ijms-22-10618.nxml--Disease
Caption: normal cardiac function and suggest that SUMO1 prevents heart failure in a toxic environment (**Table 1**)  SUMO machinery and CVDUBC9SUMO1SUMO2SENP2SENP3SENP5
Genes (10): CHDH, GATA5, GATA6, NKX2-5, PML, PRRT2, SRF, TBX2, TBX5, ZNF746
